Paper: PMC10909712
Source: Rummagene, which extracts columns of genes from supplementary tables. Genes are given as human symbols even where the study used another organism, and not in the table's order.

Column: BLOODA_ADV-2023-010535-mmc2.xlsx-Supp_Table_1_VAF-Gene
Genes (38): DNMT3B, STAG1, ASXL1, IDH2, INPP5D, CEBPA, BCORL1, WT1, U2AF1, TET1, NPM1, TYK2, DNMT3A, RAD21, EP300, JAK3, NRAS, FLT3, NOTCH1, SMC3, TP53, EZH2, TET2, SF3B1, APC, RUNX1, IDH1, SF3A1, SRSF2, KRAS, TRIM24, PDS5B, TSC1, SMG1, JAK2, SALL4, STAG2, CSF3R

Column: BLOODA_ADV-2023-010535-mmc2.xlsx-Supp_Table_9_Classifier_Genes-Ensembl
Genes (224): ASGR2, PRRT3, EIF4E2, LYZ, SLC15A3, OR2L13, HDAC3, ADAM12, MFSD2A, KCNK13, RGL3, HSPBAP1, XKR3, COTL1, ZNF443, COPS7A, CAV1, FER1L6, TYMP, CFI, ZNF436, FAM81A, TPSD1, ISM1, PEX13, NAIP, ZNF727, SHISA8, SAMHD1, ZBTB7B, GNB2, KLRG1, SLC75A1, PLBD1, THSD7A, CMIP, ABCD1, RGPD6, IL10RB, ABCA6, ABCC1, CD101, IL13RA1, UQCRHL, HTR7, NLRC3, KLHL33, CYP4F3, AGMO, DTWD2, CBX2, LCT, ADGRG6, SERPINB10, THSD1, CNTNAP3, ADAP2, GATM, NXN, ENTREP2, PABPC4, SLC12A9, DIS3, CLEC4C, EIF3K, VWF, PSENEN, RUBCNL, TET1, JCHAIN, LYST, KCNIP1, AMZ1, SCPEP1, AP1S2, CR2, CHLSN, TDRD7, UGCG, SNX18, MAN1A2, GRPEL1, DCUN1D4, TLDC2, ZBTB20, UNC93B1, DEAF1, COX11, ZNF664, NFYC, THBS4, MUC4, VSTM2L, TNFRSF18, IMPDH1, ATP8B2, AGAP2, HOPX, RAD17, AFAP1L2, TGFBI, VCAN, PTPRO, BORCS8, CYBB, ZDHHC7, ENAM, PLEKHH1, SERPINI2, SP6, APOE, NLRC4, L3HYPDH, CLNK, MYCN, ELK3, TMEM67, ARPIN, LSAMP, SEPTIN6, FTL, CSTF2T, RBM42, CD164, ELN, ZBED3, GPR137B, RORC, IL32, B3GNT7, RBPMS, SLC8A3, CDC50A, C1QA, CXCL16, SLC12A3, FN1, SHD, DNMT3B, ALKBH8, MTF2, CCNE1, GSK3B, BLNK, SMIM24, TOX, HHLA2, REST, ZNF683, STAU2, MACC1, SLC2A3, FGD2, UNC5A, CHD9, HS6ST1, CDK2AP1, APBA1, ATP6V0A2, GALR2, RSAD2, LDLRAD2, LTF, CXCL11, TNC, IGSF9B, CHRM3, INKA1, IGSF6, TAGLN, BCL2L11, HDAC4, ZGLP1, ZNF208, KLHL29, CALN1, KMO, ZFPM2, HK3, KANK3, MAP7, CARMIL2, MSI2, CD24, ABCB10, MYLK2, OXCT2, MSL1, BMPR1B, SLC7A8, GPC6, KIF17, PTPN4, ST14, LNX2, FBLN1, PRTG, ASPHD1, MARCHF1, STT3B, NRCAM, DNAH3, COA6, CLC, CDC37, SRGAP2, EEF1A2, MLX, WNT8A, KCNK10, CIMAP1B, C4orf50, MAD1L1, LRRK2, SRGAP1, CRIP3, LMBR1, SSBP2, MS4A4E, TPSB2, SMAP2, IL1A, GPNMB, MINK1

Column: BLOODA_ADV-2023-010535-mmc2.xlsx-Supp_Table_9_Classifier_Genes-Gene_Symbol
Genes (225): THSD7A, NFYC, SRGAP2, ENTREP2, HDAC4, CDC37, SAMHD1, CHRM3, CHLSN, SLC75A1, RFLNA, TDRD7, CDC50A, NLRC3, TNFRSF18, LDLRAD2, ABCC1, KANK3, ABCA6, MSI2, MAP7, EIF4E2, RGL3, CMIP, GSK3B, CD101, ADAM12, KLRG1, ALKBH8, C1QA, FBLN1, LMBR1, LNX2, TPSD1, FGD2, PEX13, IL1A, ELK3, IGSF6, TET1, TNC, CHD9, CXCL11, ABCD1, DNAH3, RORC, PRTG, SHD, MTF2, CAV1, NLRC4, OR2L13, CBX2, EIF3K, CCNE1, ZBED3, SLC15A3, LYZ, NAIP, CLC, SP6, CRIP3, B3GNT7, LRRK2, DEAF1, RAD17, ASGR2, RBM42, WNT8A, TLDC2, PLEKHH1, IL32, AFAP1L2, VCAN, SNX18, SLC2A3, ZNF436, ASPHD1, DTWD2, L3HYPDH, CARMIL2, SERPINI2, VSTM2L, FAM81A, DNMT3B, VWF, MYCN, ELN, APBA1, GPR137B, AP1S2, GALR2, KCNK10, ZBTB20, ZNF208, BMPR1B, SLC12A9, UQCRHL, HDAC3, BLNK, KIF17, HHLA2, SMAP2, NXN, SCPEP1, SLC7A8, GATM, TPSB2, UNC93B1, GRPEL1, STAU2, LCT, ATP8B2, TAGLN, MINK1, NRCAM, JCHAIN, CDK2AP1, ZNF443, BCL2L11, PTPRO, GNB2, TOX, ZFPM2, EEF1A2, TYMP, FER1L6, IL13RA1, ADAP2, THSD1, HS6ST1, RSAD2, CD164, SHISA8, RGPD6, ARPIN, CLEC4C, ZNF664, MS4A4E, LSAMP, ZNF727, ZNF683, MLX, KCNIP1, RUBCNL, PTPN4, LYST, GPNMB, CALN1, ENAM, ISM1, SSBP2, FN1, HOPX, HTR7, COA6, REST, SLC8A3, KLHL33, SRGAP1, MFSD2A, CYP4F3, ADGRG6, KLHL29, LTF, C4orf50, PLBD1, ZBTB7B, CR2, BORCS8, CLNK, CYBB, IL10RB, TMEM67, ABCB10, IMPDH1, AGMO, CSTF2T, MUC4, ZDHHC7, PABPC4, OXCT2, CNTNAP3, MAN1A2, STT3B, CFI, CIMAP1B, AMZ1, COX11, COPS7A, RBPMS, SMIM24, CD24, ZGLP1, MARCHF1, HK3, APOE, DCUN1D4, PRRT3, FTL, MSL1, ATP6V0A2, INKA1, XKR3, MAD1L1, SLC12A3, PSENEN, COTL1, SERPINB10, KCNK13, THBS4, GPC6, HSPBAP1, SEPTIN6, MACC1, TGFBI, UGCG, DIS3, ST14, AGAP2, UNC5A, KMO, CXCL16, IGSF9B, MYLK2

Column: BLOODA_ADV-2023-010535-mmc2.xlsx-Supp_Table_14_SignatureMatrix-NAME
Genes (179): TDRD9, PRF1, HNMT, EFCC1, NPR3, MS4A6A, RNASE6, MPEG1, FCGR3A, MS4A4A, SAMHD1, MYOF, NLRC4, TENT5C, AZU1, SMIM24, CDA, ITGA6, ALOX5AP, SERPINA1, RNASE3, FCN1, CES1, CLEC4D, CLEC4E, IL2RB, CCR1, CSTA, GZMH, CR1, DNAJC6, GLT1D1, IRX3, LIN7A, DMTN, S100A8, GZMA, GCSAML, CD300LB, CHST15, CD38, FCAR, GIMAP4, LILRB4, TLR8, FCGR2A, BAALC, ERG, KRT18, FBP1, SCIMP, GNAI1, TMEM176A, TNFAIP6, CD300E, SIRPB1, SERPINB10, STX11, RBM47, CTSG, UPP1, CD34, CLEC12A, F5, CD14, CDC45, CRISPLD2, RNASE2, C19orf38, MEGF9, APOBEC3A, ARHGAP24, CCL5, PROM1, MCEMP1, AOAH, SHANK3, GINS2, PCSK5, MMRN1, SLC16A6, IGF2R, HP, EGFL7, TNFRSF4, CKAP4, MAFB, ADA2, AQP3, MARCHF1, CXCR2, GUCY1A1, ASPM, MCM10, PLBD1, HK3, KLRD1, SIRPB2, CX3CR1, GPR65, PTPRJ, LGALS3, INPP4B, CDCA7, EHD2, SIGLEC7, CD200, CYTL1, IRF8, S100A9, S100A12, ANGPT1, MN1, TLR4, FPR1, SKA3, PCLAF, SERPINB2, NPDC1, SPINK2, P2RY13, DEFB1, SOCS2, CLIC2, TYMP, SERPING1, AQP9, CCR2, GNLY, SLC52A3, EREG, PRSS2, SHTN1, HOPX, LYZ, SLC7A7, TREM1, CCL4, FGL2, CD36, GASK1B, SLC11A1, MMP25, CD1D, HBD, PLAAT3, CTSH, IGSF6, ASGR2, TMIGD2, LRP1, PTAFR, FGR, SGK1, TFPI, DMXL2, MNDA, FOLR3, PILRA, BCL6, GATA1, S1PR1, ITM2A, TLR7, SIGLEC9, PRTN3, LGALS2, ZWINT, ALS2CL, RBPMS, DHRS9, VCAN, CYBB, CPVL, TMEM170B, CD163, TMEM176B, GZMB, APP
